Source: Rummagene, which extracts columns of genes from supplementary tables. Genes are given as human symbols even where the study used another organism, and not in the table's order.

Genes (21): ABL2, ARHGEF2, BRAF, CAMK2D, CAMK2G, CD44, CSF1R, DAB2, NDRG2, PRKD2, PTEN, PTK2, PTPN2, RAF1, RGS14, RIPK2, SYK, TBC1D10B, TNIP1, VRK3, WNK1
Column: fimmu-16-1636232.nxml-Table_2-Protein_name

Paper: PMC12592133
